Paper: PMC3836776 (part 7 of 16)
Source: Rummagene, which extracts columns of genes from supplementary tables. Genes are given as human symbols even where the study used another organism, and not in the table's order.

Column: pone.0079886.s007.xlsx-Upregulated_miRNAs-Unnamed_220
Caption: **Data S7**  List of predicted targets of differentially regulated miRNAs using miRecords and Targetscan software. (XLSX)  Click here for additional data file
Genes (30): ABCC10, AGBL3, ARL6IP6, BCL11B, BDNF, CALD1, CEP97, DPP4, FBN1, GALNT15, JMJD1C, LCORL, LRRC14, MAPT, METTL9, MTPN, NIPA1, PCDHA10, PDE5A, PPP1R12A, PRELP, PRKD1, RIT1, RNF183, SCN1B, SEMA6D, TFAP2B, TMUB2, WDR37, ZBTB18

Column: pone.0079886.s007.xlsx-Upregulated_miRNAs-Unnamed_221
Caption: **Data S7**  List of predicted targets of differentially regulated miRNAs using miRecords and Targetscan software. (XLSX)  Click here for additional data file
Genes (29): ANKRD54, AP1S1, ATP10D, BRWD1, CCNT2, CD69, CHSY3, FHIP1B, KCNA7, KCNC2, KDM4C, LGR4, LRRC10B, MAN2A1, MARK2, MFAP3, NDST1, PLAG1, PRKAR1A, QKI, RRAS, SCRT2, SEMA6D, STARD13, TLCD3A, TLK2, WEE1, ZEB2, ZNF800

Column: pone.0079886.s007.xlsx-Upregulated_miRNAs-Unnamed_222
Caption: **Data S7**  List of predicted targets of differentially regulated miRNAs using miRecords and Targetscan software. (XLSX)  Click here for additional data file
Genes (30): AMIGO3, ARMC5, ATP6V1B2, CD200R1, CYP26B1, DORIP1, EGLN2, EPAS1, FAS, HIVEP1, HOXA10, HPS5, KCNA1, LIMD2, MGAT4A, NR1D1, PAWR, PCDHA10, PKNOX1, PLD1, PLEKHO2, PRKAA1, SLAMF6, SLC6A9, TCF12, TNKS, TRPM7, XRN1, ZNF280B, ZNF3

Column: pone.0079886.s007.xlsx-Upregulated_miRNAs-Unnamed_223
Caption: **Data S7**  List of predicted targets of differentially regulated miRNAs using miRecords and Targetscan software. (XLSX)  Click here for additional data file
Genes (30): APPBP2, BAHD1, BSN, CACUL1, CALD1, CCDC120, DENND6A, DYRK1A, ELF5, EYA1, EZH1, FBXO10, FMR1, GALNT15, GIGYF2, KCNMB2, LIN28A, MAP2, MAT2B, MBNL1, PBX2, PCDHA9, PELI3, RAB2B, RASL10B, RPS6KA3, SIRPA, SLC12A5, YOD1, ZBTB18

Column: pone.0079886.s007.xlsx-Upregulated_miRNAs-Unnamed_224
Caption: **Data S7**  List of predicted targets of differentially regulated miRNAs using miRecords and Targetscan software. (XLSX)  Click here for additional data file
Genes (29): ABCC10, ARK2C, BAZ2B, BDNF, CD69, CMTM7, CPD, CRB2, EFNA5, F3, GOSR1, HYCC2, IL6R, ITGB8, KCTD5, KLF12, LIN28B, NPTX1, NXPH1, PCDHA6, RAP1B, SLC26A9, SPRYD3, STK35, UBE2Z, WNK3, YKT6, YPEL2, ZRANB1

Column: pone.0079886.s007.xlsx-Upregulated_miRNAs-Unnamed_225
Caption: **Data S7**  List of predicted targets of differentially regulated miRNAs using miRecords and Targetscan software. (XLSX)  Click here for additional data file
Genes (25): ANK2, ATP2A2, BDNF, BICD2, CELF3, CPD, EIF3A, EPHA5, ERBB4, FAM234A, GRM7, KMT2C, LRRK1, LYLDT1, MGLL, NCKAP5, NPM1, NSD2, POGLUT3, SC5D, SEMA3D, STARD13, SYAP1, USP38, YTHDF3

Column: pone.0079886.s007.xlsx-Upregulated_miRNAs-Unnamed_226
Caption: **Data S7**  List of predicted targets of differentially regulated miRNAs using miRecords and Targetscan software. (XLSX)  Click here for additional data file
Genes (28): BICRAL, BMI1, CAPRIN2, CBX5, CD200R1, EPHA4, FHL2, GRHL2, KCNIP3, LARP4, MAP3K3, MIER1, NKX2-2, NSD2, PCDHA6, PKIA, PMEPA1, PRKACA, RIMKLA, SCN4B, SLAMF6, SLC16A9, SLC4A4, SNX16, SRSF6, TMEM263, VASP, ZBTB41

Column: pone.0079886.s007.xlsx-Upregulated_miRNAs-Unnamed_227
Caption: **Data S7**  List of predicted targets of differentially regulated miRNAs using miRecords and Targetscan software. (XLSX)  Click here for additional data file
Genes (30): ACTR1A, BCR, BOLA2, CALU, CCDC6, DPYSL4, GAB1, GALNT15, IL11, ITCH, KHDC4, LOXL3, MAP3K3, MDFIC, MGLL, NIPA1, NOVA1, NTRK2, NUS1, PIK3R1, PTEN, RHOC, RUNX1T1, S1PR1, SLC25A25, SULF1, TGIF1, TNIP1, VDR, ZBTB6

Column: pone.0079886.s007.xlsx-Upregulated_miRNAs-Unnamed_228
Caption: **Data S7**  List of predicted targets of differentially regulated miRNAs using miRecords and Targetscan software. (XLSX)  Click here for additional data file
Genes (29): ADNP, BRPF1, CEP44, CEP97, CHMP2B, DDX17, DDX3X, EEIG1, EIF4H, GNAI2, HLF, HS6ST2, LRIG1, MAP3K20, MEIS2, MTURN, OLR1, OTUD4, OXSR1, RPUSD2, SLC35G1, SMAD4, SP8, TGIF1, U2AF2, VGF, ZBTB7A, ZNF280B, ZNF655

Column: pone.0079886.s007.xlsx-Upregulated_miRNAs-Unnamed_229
Caption: **Data S7**  List of predicted targets of differentially regulated miRNAs using miRecords and Targetscan software. (XLSX)  Click here for additional data file
Genes (30): ADAMTS18, CCDC183, DAPK1, DENND4C, DUSP2, DYRK1A, EDA, FAS, FAXC, GABRB2, GATM, GIGYF1, LAMC1, LCLAT1, LRIG2, NACC2, OSBPL3, PAK1, PAPOLA, PCDHA1, PPCS, SETD6, SNCB, SNX33, VAT1, VGLL3, VTI1A, ZBTB9, ZDHHC18, ZNF449

Column: pone.0079886.s007.xlsx-Upregulated_miRNAs-Unnamed_230
Caption: **Data S7**  List of predicted targets of differentially regulated miRNAs using miRecords and Targetscan software. (XLSX)  Click here for additional data file
Genes (30): ADAMTSL3, C6orf62, CLTC, CNOT6L, DDX5, EHD2, HELZ, HIPK3, KLF3, KPNA1, KPNA3, LIN54, LIN9, LRIG3, MIER3, MOB4, MORF4L1, NONO, PAPPA, PLXNA1, PPP1R16B, RAG1, SLC26A9, SLC2A14, SYAP1, TRIM2, WIPI2, XPO4, ZER1, ZFP91

Column: pone.0079886.s007.xlsx-Upregulated_miRNAs-Unnamed_231
Caption: **Data S7**  List of predicted targets of differentially regulated miRNAs using miRecords and Targetscan software. (XLSX)  Click here for additional data file
Genes (28): ADGRF5, ADRA2B, AKAP7, ARID4B, C7orf25, COL1A2, COL4A2, CPNE2, ELF5, HPS5, HSPG2, KPNB1, KRAS, LRRFIP1, MEX3D, PDGFB, PPP6C, PTP4A1, RFX4, RNF38, SEMA6D, SLC25A27, SLC25A35, TUB, YIPF5, ZDHHC17, ZFYVE26, ZIC4

Column: pone.0079886.s007.xlsx-Upregulated_miRNAs-Unnamed_232
Caption: **Data S7**  List of predicted targets of differentially regulated miRNAs using miRecords and Targetscan software. (XLSX)  Click here for additional data file
Genes (27): BCL2L11, BTBD10, CAST, CCNG2, CDC25A, CPEB2, CYP26B1, ETF1, FAM167A, GALNT17, IRF2, ISL1, LSM11, MAPK6, NRXN1, PIGA, PLAGL1, PLEKHA1, RAB11FIP1, RNF145, RNF38, RUNX1T1, TRIQK, TULP4, VDAC2, YTHDF3, ZFYVE9

Column: pone.0079886.s007.xlsx-Upregulated_miRNAs-Unnamed_233
Caption: **Data S7**  List of predicted targets of differentially regulated miRNAs using miRecords and Targetscan software. (XLSX)  Click here for additional data file
Genes (28): ABCA2, BCL11B, CACNA1I, CACNB1, CCR7, CMTR1, COL4A3, E2F7, FOXO1, FURIN, KCNQ4, KPNA4, LGI1, MARK4, MBD6, PLA2G15, PLAGL2, PSD3, RAB14, RDX, RNF38, RUNX1T1, SLC71A1, SPTSSA, TAF2, YTHDF3, ZBTB18, ZNF148

Column: pone.0079886.s007.xlsx-Upregulated_miRNAs-Unnamed_234
Caption: **Data S7**  List of predicted targets of differentially regulated miRNAs using miRecords and Targetscan software. (XLSX)  Click here for additional data file
Genes (28): BRMS1L, CACNG3, CDK2AP1, EIF5, ERC1, FOXK2, IPO5, KAT2B, KIF1C, LMOD1, LURAP1L, MAP1LC3A, MAP4K3, MAPK6, MED12L, PAK1, RAB23, RGS16, RNF38, RUNX1T1, SCRT2, SEMA4B, SENP7, TAB3, USP33, VASH2, ZBTB18, ZNF655

Column: pone.0079886.s007.xlsx-Upregulated_miRNAs-Unnamed_235
Caption: **Data S7**  List of predicted targets of differentially regulated miRNAs using miRecords and Targetscan software. (XLSX)  Click here for additional data file
Genes (26): ATRN, CADM2, CALD1, CELSR1, CERS6, CLIP1, EPN2, FGD1, KIAA0930, KRT2, LRP5, MAP4K4, MARK4, MBD6, MLEC, NUS1, PAPPA, PCDH9, PHLDA1, RDX, SLC6A1, SMARCA2, TIMP2, TOB2, VAMP1, ZNF25

Column: pone.0079886.s007.xlsx-Upregulated_miRNAs-Unnamed_236
Caption: **Data S7**  List of predicted targets of differentially regulated miRNAs using miRecords and Targetscan software. (XLSX)  Click here for additional data file
Genes (27): ABCB9, ATG14, CALD1, CALM2, CDKN1C, ESRRG, EZH2, IL13, MAPK6, MBOAT2, MEF2C, MTCL2, MYO16, NHS, OTUD4, PCGF5, PDGFB, PHF21B, PHF6, POU2F1, SCN9A, SLC17A7, SMARCC1, STAT3, SYT11, ZFHX2, ZNF362

Column: pone.0079886.s007.xlsx-Upregulated_miRNAs-Unnamed_237
Caption: **Data S7**  List of predicted targets of differentially regulated miRNAs using miRecords and Targetscan software. (XLSX)  Click here for additional data file
Genes (27): CAPZB, CNOT6L, DCX, DUSP5, ESRRG, ETF1, FAM222B, FBXO46, FMNL3, GNS, KBTBD8, LPIN2, MAP3K3, MAPK9, MASP1, MOB4, NRK, PAM, PIGA, POLK, RNF44, RSRP1, SDC2, TEAD3, THRA, USP32, ZNF512B

Column: pone.0079886.s007.xlsx-Upregulated_miRNAs-Unnamed_238
Caption: **Data S7**  List of predicted targets of differentially regulated miRNAs using miRecords and Targetscan software. (XLSX)  Click here for additional data file
Genes (27): ATP6V1A, BCR, CBLN4, CNOT3, COL4A3, DUSP4, FAS, KBTBD8, MAFF, MDFI, MED14, MRC1, NFAT5, PI15, PLAGL2, QKI, RAP1B, RAPGEF5, RHEBL1, RNH1, RPP30, SLC25A35, SNN, TOMM70, VAPA, VPS37B, ZNF704

Column: pone.0079886.s007.xlsx-Upregulated_miRNAs-Unnamed_239
Caption: **Data S7**  List of predicted targets of differentially regulated miRNAs using miRecords and Targetscan software. (XLSX)  Click here for additional data file
Genes (27): ADRA2B, AKAP6, BICDL1, CARM1, CEP350, CUX1, EDEM1, FAS, GATM, KCNAB2, KLC4, LONRF1, MAP3K14, MAPK6, MDGA2, MECP2, MORC3, MXD4, NDST2, NFAT5, NPEPL1, PDE7A, PHF6, PTPN3, UBFD1, WHR1, ZNF800

Column: pone.0079886.s007.xlsx-Upregulated_miRNAs-Unnamed_240
Caption: **Data S7**  List of predicted targets of differentially regulated miRNAs using miRecords and Targetscan software. (XLSX)  Click here for additional data file
Genes (26): ADGRL2, AKAP7, ARHGEF17, CADM4, CHD6, COL4A3, DHDDS, E2F7, EFNB2, ELP1, FAS, FNBP4, GNAQ, HOXD10, KALRN, KCTD1, MAP2, MEF2D, MOV10, NNAT, POLR3D, QKI, RDX, SACK1D, SOX4, TBC1D25

Column: pone.0079886.s007.xlsx-Upregulated_miRNAs-Unnamed_241
Caption: **Data S7**  List of predicted targets of differentially regulated miRNAs using miRecords and Targetscan software. (XLSX)  Click here for additional data file
Genes (27): ANKRD13C, CCND2, CIC, CLTC, COL4A3, DDX5, FUT4, GID4, GSK3B, HOXA11, KIAA0232, LURAP1L, MAPRE1, MBNL2, MEIS2, NIPBL, PCDHA1, PCDHB5, PLAGL2, PLPP1, PRTG, PTPN4, RGS16, SKAP2, TMEM248, XRN1, YTHDC1

Column: pone.0079886.s007.xlsx-Upregulated_miRNAs-Unnamed_242
Caption: **Data S7**  List of predicted targets of differentially regulated miRNAs using miRecords and Targetscan software. (XLSX)  Click here for additional data file
Genes (26): ANO3, ARHGEF12, CCR7, CNOT2, DCBLD2, EPS15, ESRRG, EVI5L, FOXA2, GAB1, HSD17B8, MBD4, MNT, MTMR12, NDST1, PCDHA1, PCDHA9, PIGA, PIK3R1, RAB14, SKI, SLC6A1, SNAP23, STAT3, TLNRD1, TRAK2

Column: pone.0079886.s007.xlsx-Upregulated_miRNAs-Unnamed_243
Caption: **Data S7**  List of predicted targets of differentially regulated miRNAs using miRecords and Targetscan software. (XLSX)  Click here for additional data file
Genes (27): ARL4A, ATF2, ATG4B, ATP6V1B2, CCM2, CLASP2, CNOT4, COL4A2, DENND6A, ESRRG, KANSL1, KCNG1, MBNL2, MGAT4A, NAA15, OGT, PDGFB, PDS5B, RAB5B, REPS2, RFX6, RNH1, RTL4, SMARCC1, SNX4, SORT1, VPS37A

Column: pone.0079886.s007.xlsx-Upregulated_miRNAs-Unnamed_244
Caption: **Data S7**  List of predicted targets of differentially regulated miRNAs using miRecords and Targetscan software. (XLSX)  Click here for additional data file
Genes (26): ATP11C, ATP6V1E1, BTG1, CCDC126, CCNJ, CELSR3, CNOT6, COL11A1, COL15A1, CPEB2, DEF8, EIF3J, KLF7, MCL1, MEIS1, MGLL, OLR1, PCDHA6, PROSER1, RAB2A, REEP1, RNF141, RNH1, SALL1, SLC18A3, TGIF1

Column: pone.0079886.s007.xlsx-Upregulated_miRNAs-Unnamed_245
Caption: **Data S7**  List of predicted targets of differentially regulated miRNAs using miRecords and Targetscan software. (XLSX)  Click here for additional data file
Genes (25): ANKRD13C, ARID4A, AUH, CNIH2, COL19A1, CPEB2, E2F5, FAM76A, MCRIP2, MEIS2, NCKAP5, NOVA1, PCDHA10, PCDHA9, PRP4K, RAP1A, SLC4A7, SMIM3, TGIF1, TGIF2, UBE2V1, VPS26A, VPS54, YES1, ZCCHC2

Column: pone.0079886.s007.xlsx-Upregulated_miRNAs-Unnamed_246
Caption: **Data S7**  List of predicted targets of differentially regulated miRNAs using miRecords and Targetscan software. (XLSX)  Click here for additional data file
Genes (26): AEBP2, CALCR, CDYL, COL4A1, CPEB2, CREBZF, DLST, FAM13B, GAN, MMP2, MTPN, PAF1, PCDHA10, PGBD5, PPP2R2C, PTHLH, PTK2B, RAB34, RBBP7, SLC35E4, SMAD1, SOX12, ST8SIA2, TAF15, ZC3H7B, ZDHHC7

Column: pone.0079886.s007.xlsx-Upregulated_miRNAs-Unnamed_247
Caption: **Data S7**  List of predicted targets of differentially regulated miRNAs using miRecords and Targetscan software. (XLSX)  Click here for additional data file
Genes (26): CLCN3, CNNM4, COL4A2, DCBLD2, E2F5, EEIG1, ESRRG, GAB1, LUC7L3, MOB1B, MYO1F, NPTN, PER2, PLPP1, PLXNA1, PPP2R2A, PPP6R3, PTK2B, PTP4A1, RUFY1, SYPL1, TET3, TMEM200B, TPRG1, WDFY3, ZFP91

Column: pone.0079886.s007.xlsx-Upregulated_miRNAs-Unnamed_248
Caption: **Data S7**  List of predicted targets of differentially regulated miRNAs using miRecords and Targetscan software. (XLSX)  Click here for additional data file
Genes (27): ARID2, ATP2B4, CAPRIN2, COL15A1, CSNK1E, DENND10, DMBX1, EPS15, FNDC3B, GNS, KAT7, LIMK1, LTBP1, MBNL2, MEX3C, MOB3B, MYRIP, OGT, PPARA, RGS16, RNF144B, SLC38A2, SMOC1, TMEM229B, WNK3, ZFP36, ZNF385B

Column: pone.0079886.s007.xlsx-Upregulated_miRNAs-Unnamed_249
Caption: **Data S7**  List of predicted targets of differentially regulated miRNAs using miRecords and Targetscan software. (XLSX)  Click here for additional data file
Genes (26): AAK1, ATXN1, ATXN7L3, CALD1, CDCA7L, CNIH2, COL19A1, CTBP1, DCBLD2, FAM13B, FBN2, HTR2A, IL13, MORC3, NAB1, PAFAH1B2, PCGF5, PLEKHA3, RNF144A, RNF41, SLC6A1, SNX16, SOWAHA, SRRM4, VLDLR, ZNF326

Column: pone.0079886.s007.xlsx-Upregulated_miRNAs-Unnamed_250
Caption: **Data S7**  List of predicted targets of differentially regulated miRNAs using miRecords and Targetscan software. (XLSX)  Click here for additional data file
Genes (27): ARHGAP24, B3GALNT2, BCL9L, CTCF, DLST, GLRX5, HGF, KLF9, LMBR1L, LMO3, MEAF6, MSI1, NAPEPLD, NOVA1, NXN, OSMR, PAK5, PHAF1, PPP1CB, REPS2, RNF138, RNF169, SMOC1, SNX27, SSR3, TMEM215, TMOD1

Column: pone.0079886.s007.xlsx-Upregulated_miRNAs-Unnamed_251
Caption: **Data S7**  List of predicted targets of differentially regulated miRNAs using miRecords and Targetscan software. (XLSX)  Click here for additional data file
Genes (27): BMPER, BSDC1, BTG1, CCDC178, COL4A5, CPEB2, CUL3, DENND11, DMD, E2F5, FBXO33, GPRC5B, LBH, MMP16, MTDH, NAA30, PAK1, PLP1, PRRG3, RAD23B, RNH1, RRM2, S100PBP, SUSD5, THBS2, URI1, ZC3H6

Column: pone.0079886.s007.xlsx-Upregulated_miRNAs-Unnamed_252
Caption: **Data S7**  List of predicted targets of differentially regulated miRNAs using miRecords and Targetscan software. (XLSX)  Click here for additional data file
Genes (26): AGO1, APPL1, ARL5A, CUX2, DEF8, DMD, ETV5, GNS, MTMR6, NCOA3, NLK, PAPPA, PFN2, PHC2, RCN1, RNH1, RPGR, SAR1B, SEMA6D, SNIP1, SOBP, SPTSSA, THBS1, TMEFF2, TMUB2, ZNF326

Column: pone.0079886.s007.xlsx-Upregulated_miRNAs-Unnamed_253
Caption: **Data S7**  List of predicted targets of differentially regulated miRNAs using miRecords and Targetscan software. (XLSX)  Click here for additional data file
Genes (25): ANXA6, CAMK2A, CHRD, CRISPLD1, DACH1, DMD, ERBB2, FAM114A1, HMGA1, IKZF4, KMT5B, MCM3AP, MTUS1, NDST2, POLQ, PTEN, RHOC, SAMD12, SEMA3D, SEMA6D, SMAD5, SOX5, SP3, UBN1, ZMYM2

Column: pone.0079886.s007.xlsx-Upregulated_miRNAs-Unnamed_254
Caption: **Data S7**  List of predicted targets of differentially regulated miRNAs using miRecords and Targetscan software. (XLSX)  Click here for additional data file
Genes (27): ALK, DDX42, DMD, DNAJB12, DPP3, ESRP2, FBXO28, HBEGF, HNRNPA3, IL13, INTS6, JAG1, MAPK6, MYH10, NF2, PALS1, PRP4K, RNF138, SEMA6D, SOCS1, TBL1XR1, THRA, ULK1, USP31, VTI1A, XRN1, ZBTB7A

Column: pone.0079886.s007.xlsx-Upregulated_miRNAs-Unnamed_255
Caption: **Data S7**  List of predicted targets of differentially regulated miRNAs using miRecords and Targetscan software. (XLSX)  Click here for additional data file
Genes (26): AEBP2, ALX4, ARL5B, BTAF1, BTBD7, CD47, CTDP1, DDX5, DMD, ESR1, FRS2, GRAMD1A, IRS2, KCTD8, KIF5A, MAP3K3, MYLK, NID2, NPTX1, PCDHA10, PHF20L1, PPP1R12C, SMAD3, SZRD1, VCPIP1, ZMYM3

Column: pone.0079886.s007.xlsx-Upregulated_miRNAs-Unnamed_256
Caption: **Data S7**  List of predicted targets of differentially regulated miRNAs using miRecords and Targetscan software. (XLSX)  Click here for additional data file
Genes (26): BTBD3, C2CD2, CELF2, COL5A1, DDX6, DMD, FAS, FRMD6, GNB2, GOLGA8B, LCLAT1, MYO1D, NFIB, NIPA1, NPTN, OPA1, OTX2, PCGF5, PTEN, PTK2B, SMAD4, TEAD3, UBE2W, WDR26, ZC3H6, ZNF697

Column: pone.0079886.s007.xlsx-Upregulated_miRNAs-Unnamed_257
Caption: **Data S7**  List of predicted targets of differentially regulated miRNAs using miRecords and Targetscan software. (XLSX)  Click here for additional data file
Genes (26): ADAMTSL3, CC2D1B, COL1A2, DGKB, DMD, FBXO21, FMN1, GIT2, HNF4G, KAT6A, MCL1, MLEC, NCDN, NLK, NOX4, NSD2, OGT, SFN, SNN, TCEAL5, TTYH3, UNK, VLDLR, WDR20, WEE1, ZBTB4

Column: pone.0079886.s007.xlsx-Upregulated_miRNAs-Unnamed_258
Caption: **Data S7**  List of predicted targets of differentially regulated miRNAs using miRecords and Targetscan software. (XLSX)  Click here for additional data file
Genes (26): BRWD1, DGKH, DMD, DNAJC21, GLIS3, KRTAP4-4, LCLAT1, LIMD2, MMRN2, MTHFR, NAA30, NDST2, NME4, NSD2, PHLPP2, PTHLH, RANBP10, SLC1A1, SNPH, SP3, SPOPL, TNFAIP1, UBXN10, WDFY3, ZHX2, ZIC3

Column: pone.0079886.s007.xlsx-Upregulated_miRNAs-Unnamed_259
Caption: **Data S7**  List of predicted targets of differentially regulated miRNAs using miRecords and Targetscan software. (XLSX)  Click here for additional data file
Genes (22): ADIPOR2, BNC2, CAMKV, CMTR1, DICER1, DMD, ETV1, FXR1, GAN, NAA50, NFAT5, NME6, PLEKHA6, PTHLH, RAB11FIP1, SCOC, SHB, SOCS6, SRPK2, STK35, TNFAIP3, U2SURP

Column: pone.0079886.s007.xlsx-Upregulated_miRNAs-Unnamed_260
Caption: **Data S7**  List of predicted targets of differentially regulated miRNAs using miRecords and Targetscan software. (XLSX)  Click here for additional data file
Genes (26): CALCR, CCND2, CPEB3, CPEB4, CSNK1G1, CSNK1G3, DCBLD2, DMD, DMRT3, DYRK2, EN2, ERC2, FNDC3A, IGDCC4, IGSF3, IMPDH1, NBEA, NUP153, PLAGL2, PLPPR4, RIOK3, SS18L1, TET2, U2SURP, ZBTB46, ZNF831

Column: pone.0079886.s007.xlsx-Upregulated_miRNAs-Unnamed_261
Caption: **Data S7**  List of predicted targets of differentially regulated miRNAs using miRecords and Targetscan software. (XLSX)  Click here for additional data file
Genes (26): ALDH1A2, APPL1, ARFGEF1, ATG16L1, BHLHE41, CBFB, DHX40, DMD, DNAJB12, GRIPAP1, MED1, MTF1, NACC2, NCOA1, NOVA1, NUMB, RBL1, RSRC2, SEC24A, SEPSECS, SNAP23, TMEM87B, TP53INP2, UBE2V1, UNK, VAT1

Column: pone.0079886.s007.xlsx-Upregulated_miRNAs-Unnamed_262
Caption: **Data S7**  List of predicted targets of differentially regulated miRNAs using miRecords and Targetscan software. (XLSX)  Click here for additional data file
Genes (25): BCL11A, BTG1, COXFA4, CTDSPL, DMD, DNAJC18, EIF3A, FOXO4, GATAD2B, GPR63, KAT7, KDM2B, LRRC41, LRRK1, NPEPL1, PREX1, RBL2, RFX4, SMARCC1, SPRYD3, TMTC3, TRIO, UBE2H, XPR1, XRN1

Column: pone.0079886.s007.xlsx-Upregulated_miRNAs-Unnamed_263
Caption: **Data S7**  List of predicted targets of differentially regulated miRNAs using miRecords and Targetscan software. (XLSX)  Click here for additional data file
Genes (27): ABLIM1, AFF1, CBX7, CCNL2, DACH1, DMD, DZIP1, E2F1, FGF11, FRMD6, IMPACT, LMAN2L, NEUROD6, NRARP, PALD1, PRKAA1, ROBO1, STRIP2, TAF9B, TEAD3, TENT4A, TMBIM6, USP31, USP32, WNT3A, ZBTB38, ZNF800

Column: pone.0079886.s007.xlsx-Upregulated_miRNAs-Unnamed_264
Caption: **Data S7**  List of predicted targets of differentially regulated miRNAs using miRecords and Targetscan software. (XLSX)  Click here for additional data file
Genes (27): CASZ1, CNTN4, DMD, EBF3, FBXO28, FOXN2, GLIS3, HPCAL4, HTR2C, ITPRID2, KCTD2, KLF9, KMT2A, MAT2A, NFIB, NPEPL1, NRAS, NUAK2, OXNAD1, PKD2, PURB, RNH1, ROBO2, SLC6A1, SPTSSA, STX3, VSNL1

Column: pone.0079886.s007.xlsx-Upregulated_miRNAs-Unnamed_265
Caption: **Data S7**  List of predicted targets of differentially regulated miRNAs using miRecords and Targetscan software. (XLSX)  Click here for additional data file
Genes (25): ARHGAP31, CDH10, CLCN3, CRKL, DMD, FAM114A1, FBXO11, FGF12, GRM5, HIPK1, IGDCC4, KIF23, MEOX2, NKIRAS1, NRK, SEH1L, SLC12A2, SLC2A4, SNN, SNRPC, TCF19, TLE4, USP31, ZBTB4, ZNF622

Column: pone.0079886.s007.xlsx-Upregulated_miRNAs-Unnamed_266
Caption: **Data S7**  List of predicted targets of differentially regulated miRNAs using miRecords and Targetscan software. (XLSX)  Click here for additional data file
Genes (26): ATP6AP2, ATPAF1, CACNA1E, CAPRIN2, CDYL, CNTD1, CSNK2A2, DMD, EFEMP1, MAPK14, NBL1, NDST2, NFAT5, NSMCE2, NUP188, PCSK2, PHTF2, PIK3R1, PPP1R12B, PREX1, RIOX2, TGFA, TMEM121B, TMEM168, XKR6, ZHX3

Column: pone.0079886.s007.xlsx-Upregulated_miRNAs-Unnamed_267
Caption: **Data S7**  List of predicted targets of differentially regulated miRNAs using miRecords and Targetscan software. (XLSX)  Click here for additional data file
Genes (26): ADNP, ANKRD13B, BCL2L11, CFAP91, CLDND1, COL4A3, DCX, DMD, DPP3, DTX1, EFNB1, ELP1, EPHX1, GIGYF1, KDM6B, LHFPL2, LPCAT1, NUP98, NXT2, RNH1, SMARCA2, STK35, TGFBR3, TMEM121B, TMEM245, ZBTB4

Column: pone.0079886.s007.xlsx-Upregulated_miRNAs-Unnamed_268
Caption: **Data S7**  List of predicted targets of differentially regulated miRNAs using miRecords and Targetscan software. (XLSX)  Click here for additional data file
Genes (27): ANK2, AVIL, BCL2, CHRD, CREBZF, DMD, DYNLT3, EGR3, ETV1, HMGA1, HS3ST5, L1CAM, MCL1, NABP1, OAZ2, OLR1, PDIA6, POM121, PPP1R12B, PPTC7, PTGFRN, SLC4A4, SYT1, TIA1, TMOD1, VWA1, ZFHX4

Column: pone.0079886.s007.xlsx-Upregulated_miRNAs-Unnamed_269
Caption: **Data S7**  List of predicted targets of differentially regulated miRNAs using miRecords and Targetscan software. (XLSX)  Click here for additional data file
Genes (26): ARHGAP29, ARMC5, BCL2L2, CDKN1A, DMD, EEIG1, EIF1AX, ERBB4, FBXL7, GIGYF1, HMGB3, HSP90B1, NAA30, NR4A3, OCRL, ONECUT2, PPIF, RAD21, REPS2, RHEBL1, SATB2, SNAP23, SOCS1, USP42, USP9X, VPS53

Column: pone.0079886.s007.xlsx-Upregulated_miRNAs-Unnamed_270
Caption: **Data S7**  List of predicted targets of differentially regulated miRNAs using miRecords and Targetscan software. (XLSX)  Click here for additional data file
Genes (27): CENPO, DCC, DMD, EIF4E, EREG, FNDC3B, GTF2H1, IRS2, KLHL18, LAMP1, MAP2, MOB3B, NF1, NFAT5, OPRM1, ORC1, PIP4K2B, RFTN1, RIOK3, RNF145, RUSC1, SMAD7, SOX12, TMCC3, VAPB, VASP, ZNF697

Column: pone.0079886.s007.xlsx-Upregulated_miRNAs-Unnamed_271
Caption: **Data S7**  List of predicted targets of differentially regulated miRNAs using miRecords and Targetscan software. (XLSX)  Click here for additional data file
Genes (27): ARL4C, ATF7IP2, CREB3L2, DACH1, EGLN3, EIF4G2, ELP1, EVI5L, F13A1, FMR1, GATAD2B, GDF11, KDM6B, KLF10, LIN28A, MAP3K8, MFAP3L, MYLK4, OSBP2, OSBPL3, OSMR, PNPLA6, PSKH1, RNF38, SH3PXD2B, SLC4A4, SYNDIG1

Column: pone.0079886.s007.xlsx-Upregulated_miRNAs-Unnamed_272
Caption: **Data S7**  List of predicted targets of differentially regulated miRNAs using miRecords and Targetscan software. (XLSX)  Click here for additional data file
Genes (26): BRWD3, CADM4, CCNT2, CHRD, DMD, ELOVL5, HMGXB4, INTS6, JMJD7-PLA2G4B, LPAR1, MITF, MKLN1, MPHOSPH9, NAA25, OSBPL3, OSMR, PPM1F, RB1, RETREG2, RHOBTB1, SCD, STRIP2, TBL1XR1, TMEM184B, TNRC6B, ZDHHC9

Column: pone.0079886.s007.xlsx-Upregulated_miRNAs-Unnamed_273
Caption: **Data S7**  List of predicted targets of differentially regulated miRNAs using miRecords and Targetscan software. (XLSX)  Click here for additional data file
Genes (27): ACBD5, ADRB3, ATF7IP2, CA2, CBFB, CPEB4, DIP2B, DMD, DNAJB9, EML4, FSD1, GIT1, HIC2, HMGB2, L3MBTL3, MAPK1IP1L, OCRL, OTUD7A, PAIP2, PAK1, RALBP1, RSRC2, SEMA6A, SERBP1, SNX16, SOCS1, THTPA

Column: pone.0079886.s007.xlsx-Upregulated_miRNAs-Unnamed_274
Caption: **Data S7**  List of predicted targets of differentially regulated miRNAs using miRecords and Targetscan software. (XLSX)  Click here for additional data file
Genes (25): ACSL4, ATM, BMPER, CBFA2T3, COL4A3, DMD, ERBB4, ETS2, GALE, GOSR1, HOXA3, IRF2BPL, IRS2, LMX1B, MINK1, NFIX, NPTN, PAPPA, PHACTR2, RAB3GAP1, RABIF, RPRD1A, TNFSF11, VSX2, WIPI2

Column: pone.0079886.s007.xlsx-Upregulated_miRNAs-Unnamed_275
Caption: **Data S7**  List of predicted targets of differentially regulated miRNAs using miRecords and Targetscan software. (XLSX)  Click here for additional data file
Genes (27): AMT, ARHGEF17, ATP11C, CCND2, CFDP1, DBN1, DCUN1D3, DMD, DPYSL2, EBF3, EDNRA, ETNK1, EVI5, GPC3, GRM7, LMAN2L, MAP4, MORF4L1, NHS, PAFAH1B1, PBX3, PHF6, SLC4A4, ST18, TAF1, TBL1XR1, YPEL2

Column: pone.0079886.s007.xlsx-Upregulated_miRNAs-Unnamed_276
Caption: **Data S7**  List of predicted targets of differentially regulated miRNAs using miRecords and Targetscan software. (XLSX)  Click here for additional data file
Genes (27): ARF6, ARL4C, CBX7, DCX, DMD, EZH2, FOXF2, FOXP1, GRHL2, ILDR2, KBTBD8, LCOR, LHX8, PAIP1, PCGF3, PKP4, PPP1R11, PRTG, RSRC2, SERTAD2, SLC25A44, SLC35F1, SNAP23, STK33, UBALD1, VPS54, ZFHX4

Column: pone.0079886.s007.xlsx-Upregulated_miRNAs-Unnamed_277
Caption: **Data S7**  List of predicted targets of differentially regulated miRNAs using miRecords and Targetscan software. (XLSX)  Click here for additional data file
Genes (27): CACNB4, CSRNP3, ESRRG, FAM117A, FNIP1, FOXL2, HYCC2, IL10, KIAA0232, MOB3B, NPTX1, OTX1, PALMD, PDGFB, PPP4R3A, PPTC7, RASGEF1A, RIOK3, SEC23A, SEMA3F, SERBP1, SH3PXD2A, SHANK2, SPRY4, SPRYD3, ZDHHC5, ZFYVE9

Column: pone.0079886.s007.xlsx-Upregulated_miRNAs-Unnamed_278
Caption: **Data S7**  List of predicted targets of differentially regulated miRNAs using miRecords and Targetscan software. (XLSX)  Click here for additional data file
Genes (26): C11orf68, CCR7, CTNNBIP1, EIF4EBP2, ELAVL1, ERC2, FASLG, GPBP1, LATS2, NMT1, NRBF2, OSMR, PAPSS1, PCBP4, PDPR, POU2F1, RAB2B, RPS6KA5, SFMBT1, SYAP1, TAFA5, TNRC6A, TUSC2, UNKL, VASH1, ZNF396

Column: pone.0079886.s007.xlsx-Upregulated_miRNAs-Unnamed_279
Caption: **Data S7**  List of predicted targets of differentially regulated miRNAs using miRecords and Targetscan software. (XLSX)  Click here for additional data file
Genes (27): ADRB3, AREL1, BMPR2, BOD1, CACNA1E, CAMSAP1, CDC27, CDK16, CNTN4, DHDDS, DIXDC1, DMD, DTNA, FBXW11, GRHL1, HTR4, KLF12, LBH, MSMO1, PAXIP1, PCDH7, PGM2L1, PHF1, TAF9B, TGFBR2, TNFSF11, TRPS1

Column: pone.0079886.s007.xlsx-Upregulated_miRNAs-Unnamed_280
Caption: **Data S7**  List of predicted targets of differentially regulated miRNAs using miRecords and Targetscan software. (XLSX)  Click here for additional data file
Genes (27): BACH2, BAZ2A, BLCAP, DCX, DMD, FCHSD1, GSE1, HOXB4, IGF1R, INHBB, ITPR2, KAT7, MACF1, MED13L, MYCN, NOMO1, PCDH9, PGRMC1, PRDM1, RIMKLB, SCRT2, SLC6A14, SNX27, SYNDIG1, TMUB2, TNRC6B, ZFHX2

Column: pone.0079886.s007.xlsx-Upregulated_miRNAs-Unnamed_281
Caption: **Data S7**  List of predicted targets of differentially regulated miRNAs using miRecords and Targetscan software. (XLSX)  Click here for additional data file
Genes (27): ANXA11, CALD1, CIT, DMD, ELK3, EPB41L4B, FBXL17, FYCO1, IL10, IL17RD, IL25, LARP1, NAA25, NEUROG2, OPRM1, PCDH11Y, PDIA6, PHF8, PLPBP, PPARGC1A, S1PR1, SIAH3, SOCS5, SPSB4, TGFBR2, TP53INP1, VMP1

Column: pone.0079886.s007.xlsx-Upregulated_miRNAs-Unnamed_282
Caption: **Data S7**  List of predicted targets of differentially regulated miRNAs using miRecords and Targetscan software. (XLSX)  Click here for additional data file
Genes (25): ADD3, ADRB3, AMER1, ARHGEF12, BAZ2B, CALD1, CBFA2T2, CSRNP1, ERLIN2, FASLG, FBXO11, FNBP1L, HMGB3, MAP3K10, MMGT1, NPTN, PABIR1, PDE5A, PELI2, PHF20L1, PIGA, PKD2, PPP3CA, TNRC6B, ZNF652

Column: pone.0079886.s007.xlsx-Upregulated_miRNAs-Unnamed_283
Caption: **Data S7**  List of predicted targets of differentially regulated miRNAs using miRecords and Targetscan software. (XLSX)  Click here for additional data file
Genes (26): BAZ2A, CADM1, CALD1, CC2D1B, CLMN, DCX, FGF12, FNBP1L, FOXO3, GGA3, HAS2, HMGXB4, HTR4, MINK1, NKIRAS2, NUP50, PDE5A, PHC2, PLAGL2, PPP1R12B, PSD3, RAB33B, SHANK3, SKP1, TGFB2, TSPAN3

Column: pone.0079886.s007.xlsx-Upregulated_miRNAs-Unnamed_284
Caption: **Data S7**  List of predicted targets of differentially regulated miRNAs using miRecords and Targetscan software. (XLSX)  Click here for additional data file
Genes (26): ACSL4, ANO3, APC, ASPH, BRMS1L, CCAR2, CDK2AP2, CNOT6L, COL4A4, COL5A2, FGFR2, GABBR2, IGF1R, IL10, IL25, JADE1, MAP3K2, MYLIP, NCALD, PLCB4, POM121C, RORB, SLC26A7, SV2A, TNFAIP6, TNFRSF11B

Column: pone.0079886.s007.xlsx-Upregulated_miRNAs-Unnamed_285
Caption: **Data S7**  List of predicted targets of differentially regulated miRNAs using miRecords and Targetscan software. (XLSX)  Click here for additional data file
Genes (25): ARID4A, ARL4A, ATXN1, CCND1, CLASP2, DCUN1D4, EDARADD, FAM91A1, FASLG, KPNA3, MAGIX, OPRM1, PCDHA6, PDK4, PLCXD3, PLK2, PLXNA1, RAB15, RAB35, RRM2, STK39, TFAP2B, TSC1, ZNF280B, ZNRF1
